Paper: PMC3753300
Gene lists read by software from the paper's tables and supplementary files (Rummagene). Names were converted to human gene symbols, whatever the organism studied; row order is not kept.

Column: pone.0071885.s001.docx-0-Gene
Caption: **Table S1**  Novel SNPs identified in low and high urinary Ca2+ excretion cohorts. (DOCX)  Click here for additional data file
Genes (39): ACLY, ACO2, CASR, CLCN5, CLCNKA, CLCNKB, CLDN10, CLDN14, CLDN19, CLDN2, CLDN8, FGF23, GCM2, KCNJ1, KL, NHERF1, NHERF2, PDZK1, PIK3C2G, PTH, PTH1R, SLC12A1, SLC12A3, SLC13A2, SLC13A3, SLC25A1, SLC26A1, SLC26A2, SLC26A6, SLC34A1, SLC34A3, SLC4A1, SLC4A2, SLC4A3, TRPV5, TRPV6, UMOD, VDR, WNK4
